Paper: PMC12534894
Source: Rummagene, which extracts columns of genes from supplementary tables. Genes are given as human symbols even where the study used another organism, and not in the table's order.

Column: iovs-66-13-31.nxml-Table-Molecular
Genes (6): MAK, PDE6B, CNGA3, RHO, NR2E3, CNGB3
